Paper: PMC10285241
Source: Rummagene, which extracts columns of genes from supplementary tables. Genes are given as human symbols even where the study used another organism, and not in the table's order.

Column: main.pdf-1-Gene
Genes (21): SLC38A2 SLC16A10 SLC6A1 SLC7A1 SLC7A2 SLC1A3 SLC1A2 SLC38A3 SLC6A14 SLC1A1 SLC15A4 SLC1A5 SLC6A9 SLC15A3 SLC15A1 SLC7A7 SLC15A2 SLC6A6 SLC7A5 SLC1A4 SLC7A8

Column: main.pdf-1-Protein
Genes (11): SLC1A1 SLC38A2 GIT2 SLC1A2 SLC6A6 SLC1A3 SLC1A5 LAT2 SLC1A4 SLC38A3 SLC6A1
